Source: Rummagene, which extracts columns of genes from supplementary tables. Genes are given as human symbols even where the study used another organism, and not in the table's order.

Genes (7): NR2F1, PAX3, PAX7, SNAI2, SOX10, TFAP2A, ZIC1
Column: 41467_2023_44506_MOESM12_ESM.xlsx-Sheet1-Unnamed_0
Caption: expression or expression of other genes in the surrounding region in CNCCs (Supplemental Table **8**)  Supplemental Table 8

Genes (635): ABCB9, ABHD18, ABL1, ACBD6, ACTN3, ACTRT3, ACVR2B, ADAM10, ADAMTS17, ADAMTS2, ADAMTSL1, ADGRA1, ADGRL3, ADNP, ADRA2B, AFF4, AGAP2, AGAP3, ALDH16A1, ALX4, ANKRD35, ANKUB1, AP4M1, AP4S1, APIP, APOC1, APOC2, APOC4, APOE, APTX, ARAF, ARC, ARHGAP10, ARHGAP42, ARHGEF15, ARK2C, ARL6IP6, ARMCX4, ATAD2B, ATE1, ATF2, ATG2A, ATP5MC3, ATP6V1B1, ATP6V1F, ATP9A, ATRAID, ATXN1L, AZIN1, B3GAT3, BAMBI, BAZ1B, BBIP1, BCL9, BHLHE23, BMP7, BPTF, BRICD5, BSCL2, C11orf98, C16orf95, C1QL4, C2orf42, C2orf76, C6orf89, CACNA1D, CACNA1I, CAD, CADM1, CAMSAP2, CAMTA1, CAND1, CASD1, CASKIN1, CATSPER4, CBX5, CCDC124, CCDC27, CCDC42, CCNB1IP1, CCT6A, CDH23, CDK12, CDK14, CDK19, CDK4, CDKN2AIP, CDNF, CENPT, CFAP119, CFAP74, CFDP1, CHD3, CHD6, CHRNA4, CHRND, CHRNG, CHTF18, CHTOP, CIMAP1D, CKS2, CLCNKB, CLPTM1, CMTM5, CNKSR1, CNKSR3, CNTD1, CNTROB, COA3, COL20A1, COL23A1, COL26A1, COL2A1, COL7A1, COPS6, COQ5, CRABP1, CREB5, CREBBP, CRPPA, CSKMT, CTNNB1, CTNNBL1, CTSF, CUL1, CUL7, CYP27B1, CYP51A1, CYTH3, DAB2IP, DACT1, DBI, DCAF11, DCHS1, DCP1A, DCTD, DCTPP1, DDX51, DENND5B, DERL2, DHX30, DLG5, DNAH2, DNAJA1, DNAJB6, DNAJC14, DNAJC22, DNASE1L2, DNM1, DOK4, DPEP1, DSE, DUSP3, DYNLT2, E4F1, EBF3, ECEL1, ECI1, EDC4, EDN3, EDNRA, EEF1AKMT3, EEF1D, EEFSEC, EFNA5, EFNB3, EFR3A, EFS, EIF2B4, EIF4E2, ELFN1, ELOF1, EMC9, EMILIN3, EML3, ENTPD4, EPHA7, ERC1, ERC2, ERMARD, ESRRG, EVA1B, EXOC7, EXOSC2, EXT2, EXTL3, EZH1, EZH2, FAM110D, FAM193A, FAM3A, FANCC, FARP1, FASTK, FBN2, FBRSL1, FBXO30, FBXO46, FBXW4, FDPS, FITM1, FIZ1, FKBP4, FLT4, FNDC3A, FOXJ1, FOXM1, FRMD1, FRS3, FZD1, FZD9, G6PD, GALNT10, GANAB, GET3, GFUS, GFY, GIPR, GLA, GLI3, GLIS1, GNB1L, GNG13, GNG3, GP1BB, GPATCH2L, GPHA2, GPR179, GRIK4, GTF2F1, GTF3C2, HECTD2, HEY1, HMG20A, HMGB2, HMGN1, HMX1, HNRNPH2, HNRNPR, HOMER1, HP1BP3, HPS1, HSDL2, HSPA12A, HSPA12B, HSPA14, HSPD1, HSPE1, HSPE1-MOB4, HYPK, IKBKG, IL25, IMPDH1, ING2, INPP5J, INTS5, IRF9, IRX3, ISCA2, IST1, ITFG2, ITGA10, ITGA9, ITGAV, JAZF1, JMJD1C, KANK4, KASH5, KAT6B, KCNAB3, KCNN1, KCP, KHDRBS1, KHSRP, KIAA2012, KIF1A, KIF25, KIF26B, KLC4, KLHL29, KRABD2, KRCC1, KRTAP10-12, KRTAP5-5, LAMA2, LAMC3, LARP1B, LBHD1, LCA5L, LCLAT1, LCOR, LHFPL6, LIMCH1, LIX1, LRBA, LRCOL1, LRP10, LRRD1, LRRN4CL, LTBP2, MAD1L1, MAML3, MAPKAP1, MARCHF2, MARCHF6, MARCHF9, MCEMP1, MCM7, MCU, MECR, MED1, MED22, MEI1, MEIS2, METTL1, MEX3D, MFAP3, MFN1, MFSD8, MGST2, MICALL2, MIS12, MLLT3, MLST8, MNMIP1, MOB4, MPC1, MPP2, MPPED2, MRPL2, MRPS6, MSRB3, MTA1, MTA2, MYL10, MYNN, MYO15A, N4BP1, NAGA, NCOR1, NDRG2, NDUFA6, NEDD4L, NGFR, NKTR, NLGN2, NLRP1, NOC4L, NOVA2, NPC2, NRL, NRN1L, NSMAF, NT5C1B-RDH14, NT5DC1, NUCB2, NUDT17, NUTF2, NXF1, ODF4, ORMDL2, P2RX2, P3H2, PACS2, PAFAH1B1, PAIP1, PANK1, PAPOLA, PAPOLB, PARP2, PCBD1, PCBP2, PCBP3, PCNP, PCP2, PCYOX1, PDE4D, PDE9A, PDHX, PEAK1, PET100, PEX11B, PFN2, PGM1, PGP, PHETA2, PHF10, PHIP, PHKG2, PIAS3, PIGL, PIH1D1, PIK3C2A, PIK3R3, PJA1, PKLR, PLA2G3, PLA2G4D, PLEKHA7, PLEKHG4B, PNN, POLR2C, POLR2G, POU2F1, PPIA, PPIL1, PPM1G, PPP1R12A, PPP2R5B, PPY, PRDM12, PRICKLE1, PRICKLE4, PRPF40A, PRR13, PRRT4, PRSS56, PSKH1, PSME1, PSME2, PSPH, PTH2, PTPN21, PTPRM, PTPRU, PYCR3, PYROXD2, PYY, QPCTL, QRICH1, QTGAL, RADIL, RAMP2, RBM23, RBM28, RBM8A, RBMS1, RBMS3, RCOR1, RCOR3, RDH14, REC8, REEP3, REM2, RERE, RETN, RHNO1, RHOBTB1, RHPN1, RIMKLB, RNASE13, RNF10, RNF150, RNF157, RNF185, RNF217, RNF222, RNF31, RNF4, RNF40, ROM1, ROR1, RPL24, RPL26, RPL36A-HNRNPH2, RPL7A, RPUSD1, RSBN1L, RUFY3, RUSC1, S100A1, S100A13, SARNP, SCAF8, SCARF2, SDK1, SDK2, SEC22C, SEC24C, SECISBP2, SEMA5A, SENP6, SEPTIN1, SEPTIN5, SERF2, SERINC4, SERP2, SERTAD4, SETD2, SFPQ, SFRP1, SH3BGR, SH3RF3, SHANK2, SHC2, SHOC2, SKIC8, SLC17A7, SLC22A17, SLC25A41, SLC27A6, SLC5A3, SLC5A6, SLC8A2, SLC9C1, SLIT1, SLIT3, SMARCC1, SMDT1, SMYD1, SNRPD2, SNU13, SNX17, SNX8, SOCS7, SORCS2, SPECC1L, SPEM1, SPMIP5, SRSF6, SS18L2, SSBP2, ST7, STIP1, STOX2, STRN3, STX5, STX8, STXBP2, SUMF2, SURF1, SURF2, SURF6, SYN1, SYN3, TAF6L, TBX1, TCF12, TDG, TDRD3, TENM4, TEX22, THAP11, THBS4, TIA1, TIGD1, TIGD5, TIMP1, TLE3, TLE6, TMEM170A, TMEM179B, TMEM222, TMEM223, TMEM256, TMEM263, TMEM9, TMUB1, TNIK, TNK1, TNKS2, TNPO1, TNPO2, TNRC6C, TOMM40, TOMM6, TOP1MT, TP73, TPCN2, TPPP2, TPT1, TRAPPC1, TRAPPC5, TRAPPC6B, TRIR, TRMT10C, TROAP, TSFM, TSPAN31, TSPEAR, TSPYL4, TTC28, TULP3, TUT1, UBE2E1, UBE2N, UBE3A, UBR5, UBXN1, UBXN2A, UBXN4, UQCC3, UQCC6, UQCRC1, VAX2, VPS25, VPS54, VSTM2L, VTI1A, WDTC1, WNK4, WNT3, WNT7B, WNT9B, WRAP53, XAB2, XRCC6, YTHDF3, ZBTB11, ZBTB3, ZC3H14, ZC3H6, ZDHHC24, ZEB1, ZFX, ZMYM2, ZMYND11, ZNF3, ZNF362, ZNF407, ZNF467, ZNF48, ZNF513, ZNF524, ZNF579, ZNF593, ZNF627, ZNF629, ZNF639, ZNF704, ZNF771, ZNF821, ZNF865, ZSCAN1, ZZZ3
Column: 41467_2023_44506_MOESM7_ESM.xlsx-CF_heart_share_genes_overlapped-symbol
Caption: Superenhancers based on H**3**  Supplemental Table 3

Genes (548): AASDHPPT, ABI3, ACP5, ACTRT2, ACVR2A, ADAD2, ADAMTS16, ADAMTS17, ADGRD1, ADGRL3, AFDN, AGAP1, AGPS, AHSA1, AKT3, ALDH7A1, ALG9, ALX1, ALX3, ALX4, ANAPC1, ANGPT1, APBA2, APBB2, APPBP2, ARHGAP32, ARLN, ARMC3, ARPP21, ARSB, ASB4, ASIP, ASXL3, ATG10, ATL2, ATP13A1, ATXN7L1, AVEN, B3GLCT, BAZ2A, BCAS3, BMI1, BNC2, BOK, BTBD9, BTF3, BTG3, C15orf61, C16orf95, C20orf141, C2CD4C, C6orf15, CACNA1C, CACNG2, CAMKMT, CAMTA1, CARD14, CCDC158, CCDC170, CCDC192, CCDC40, CCDC77, CCHCR1, CCNJ, CDH23, CDKAL1, CDSN, CELF4, CELSR3, CEP112, CEP250, CEP85L, CFAP46, CFAP68, CFAP77, CHD5, CHODL, CHRM5, CHST1, CIB4, CIBAR1, CILP, CILP2, CLPX, CNIH1, CNPY4, COL14A1, COL21A1, COL28A1, COMMD3, COMMD3-BMI1, COMMD9, CPE, CPSF6, CPXM1, CRACR2A, CREB5, CSF3R, CSRP2, CSTF3, CTNNA1, CTPS2, CTXN3, CXCL12, CYP26A1, CYP26B1, CYP26C1, DCLK1, DCPH1, DDX50, DENND2B, DESI2, DICER1, DIPK1C, DIS3L, DISC1, DLST, DMRTA2, DMTF1, DNAAF1, DNAJB14, DOC2B, DPM1, DPP8, DSCAM, DYNLL1, EBF2, EBP, ECHDC3, EGLN3, EID1, EIF3D, ELOVL3, EMC7, EPB41L3, EPC2, EPDR1, EPM2A, EPS8, ERO1A, ESRRB, ETNK1, EXOC2, EXOC6, EXTL3, EYA1, EYA2, EYA4, FAF1, FAM107A, FAM241B, FAM47E-STBD1, FAT4, FBLN2, FBN3, FBP1, FDXACB1, FGD1, FGF6, FGGY, FHIP2A, FKBP14, FKBP6, FKBP7, FOXD3, FOXN4, FOXP2, FRMD4A, FRZB, FTSJ1, FUS, GAA, GALNT17, GALNT9, GBF1, GCNT1, GDF5, GEMIN2, GFRA1, GLOD4, GLT8D2, GMDS, GMIP, GMPS, GNB4, GNGT2, GOLT1B, GORAB, GPR137C, GPR150, GPX7, GREB1L, GRIN2D, GRPEL1, GSC, GTF3C6, GYS2, H2AZ1, HACD3, HCFC2, HELZ, HGSNAT, HLCS, HMGCR, HMGCS1, HOOK3, HPDL, HS2ST1, HTT, ID4, IFT27, IFT43, IFT74, INO80, IQCH, JPH3, KAZN, KBTBD3, KCNAB2, KCNC1, KCNF1, KCNG1, KCNG4, KCNIP1, KCTD1, KCTD12, KCTD3, KDELR1, KDM5A, KIAA0586, KIAA1217, KIF25, KIFC1, KIRREL3, KLHDC1, KLHDC10, KNCN, LAMB4, LANCL2, LATS1, LGI1, LHFPL2, LHX6, LHX8, LMBRD2, LMX1A, LMX1B, LNX1, LPAR2, LRBA, LRMDA, LRP6, LRRC3, LRRC3B, LRRN2, LY6H, MAGI1, MAN1A2, MAP2K5, MAP3K4, MBLAC1, MBOAT2, MECOM, MEGF10, MERTK, MEST, MEX3B, MGMT, MIER3, MKNK1, MNAT1, MOCS3, MORN5, MPDZ, MPP4, MRM3, MRPL13, MRPL18, MRPS15, MSANTD1, MSANTD2, MSANTD3-TMEFF1, MSX1, MTDH, MTPAP, MUTYH, MYO7A, NCALD, NCKAP1L, NDUFA13, NECTIN3, NEK6, NF1, NFYB, NKX3-2, NME8, NPAS3, NRF1, NSUN5, NTRK2, NUP85, NXN, OSCP1, PARD3, PAX5, PAX7, PBX3, PBX4, PCED1A, PCSK6, PDE10A, PDE1B, PDS5A, PFDN4, PGBD4, PHAX, PHF21B, PHF3, PHOSPHO1, PIANP, PIGP, PIK3CA, PITX3, PJVK, PLAA, PLEKHA3, PLEKHA8, PLXDC1, PNPLA3, PNPLA5, POGZ, POLE2, POLR1H, POLR3A, PON2, PORCN, POU6F1, PPM1D, PPP1R11, PPP1R1A, PRDX6, PREPL, PRICKLE2, PRKACB, PRKCA, PRKRA, PROSER2, PROX2, PRR11, PRR5L, PRTG, PSMC6, PSORS1C1, PSORS1C2, PTGS1, PTPRA, PTPRG, PTX3, PVALB, PYGO1, RABGAP1, RAD51B, RAP1GDS1, RASGEF1A, RASGEF1C, RASGRF2, RBFOX3, RBM19, RBM33, RBMS2, REST, RFESD, RFTN2, RMND1, RNF103, RNF103-CHMP3, RNF170, RNF39, RNLS, ROBO1, RPH3AL, RUFY1, RUNX2, RYK, S1PR3, SACS, SAFB2, SCAND3, SCARA5, SCFD2, SEC23A, SEC24B, SEMA3A, SEPTIN10, SFRP4, SH3RF3, SHANK2, SHC2, SHC3, SHC4, SHROOM3, SIM2, SIX4, SKA2, SKP1, SKP2, SLAIN2, SLC14A2, SLC22A11, SLC25A26, SLC25A30, SLC26A6, SLC28A3, SLC30A10, SLC33A1, SLC38A5, SLC44A3, SLFN12, SLFN13, SMAD2, SMAD4, SMOC1, SNCAIP, SNRPB2, SNX3, SORCS2, SORL1, SOS2, SOX6, SPAG6, SPATA9, SPIN1, SPTLC3, SPX, SRSF9, SSPN, ST6GAL2, ST6GALNAC3, ST8SIA1, STARD8, STBD1, STOX1, STOX2, STRAP, STRIP1, SUGT1, SULF1, SUMO2, SYAP1, SYN3, TAF1C, TAF6, TANC2, TAOK1, TASOR, TBC1D25, TCAIM, TCEAL7, TCEAL9, TCP1, TENM2, TENM3, TESK2, TFCP2, TIAM1, TINCR, TLE1, TMEFF1, TMEM130, TMEM132C, TMEM17, TMEM200C, TMEM237, TMEM239, TMEM98, TOE1, TRA2A, TRABD2B, TRIL, TRIM45, TRIM50, TRPC7, TRPM2, TRRAP, TSNARE1, TSSK6, TTC3, TTC34, TUT4, TXNDC16, UBE2E3, UBL3, UBL4B, UBTD2, UBXN7, UFL1, UGDH, UHRF2, ULK2, UNKL, UQCC4, USP46, USP53, VANGL2, VEPH1, VIPAS39, VPS16, VWA5B1, WDFY3, WDR33, WDR5, WIPF1, YJEFN3, YLPM1, ZBED3, ZBTB26, ZBTB7C, ZC3HC1, ZCCHC2, ZFAND3, ZFR, ZNF101, ZNF135, ZNF136, ZNF146, ZNF236, ZNF253, ZNF280D, ZNF326, ZNF345, ZNF384, ZNF433, ZNF442, ZNF561, ZNF565, ZNF618, ZNF625, ZNF627, ZNF644, ZNF706, ZNF790, ZNF799, ZNF831, ZNF844, ZNF878, ZSCAN1, ZSCAN18, ZSWIM5
Column: 41467_2023_44506_MOESM7_ESM.xlsx-CF_unique_SE_gene_overlapped-symbol
Caption: Superenhancers based on H**3**  Supplemental Table 3

Genes (916): ABCA2, ABCC3, ABCG1, ABHD15, ABLIM2, ABLIM3, ABR, ACHE, ACP5, ACSS1, ADAM33, ADAM8, ADAMTS14, ADAMTS2, ADAMTS8, ADAMTSL2, ADAMTSL5, ADAP1, ADCY4, ADGRA1, ADGRB1, ADIRF, ADM5, ADORA1, AFAP1L1, AFAP1L2, AGAP1, AGAP2, AGAP3, AGPAT2, AHNAK2, AIF1L, AIRE, ALDH1A3, ALOX15, ALOXE3, ALX1, ALX3, ALX4, ANGPTL4, ANKLE1, ANKRD33B, ANKRD35, ANKRD63, ANKRD65, ANO1, ANO9, ANXA2R, AP1M2, APC2, AQP5, ARHGAP27, ARHGAP45, ARHGAP8, ARID3C, ARMC7, ARRDC2, ARSI, ARTN, ASB13, ASCL2, ASCL5, ASIC4, ASPG, ATOH8, ATP2A3, B3GNT7, B3GNT9, B4GALNT1, B4GALNT3, BAALC, BAIAP3, BARX1, BARX2, BCL3, BCL6B, BEGAIN, BEST1, BHLHA9, BHLHE23, BLVRB, BMP7, BOK, BRSK2, C11orf96, C19orf33, C19orf73, C1QL1, C1QL4, C1QTNF1, C1QTNF12, C1QTNF5, C1orf167, C3orf52, C8orf82, C9orf50, CA12, CABIN1, CABP7, CACNA1G, CACNA1H, CALY, CAMKK1, CARD10, CARNS1, CASKIN1, CASZ1, CATSPERZ, CAV1, CAV2, CAVIN1, CAVIN3, CBLC, CBX4, CBX7, CBX8, CCDC102A, CCDC170, CCDC177, CCDC184, CCDC78, CCER2, CCR10, CD300A, CD34, CDC42BPG, CDC42EP5, CDC50B, CDH13, CDH15, CDH23, CDH3, CDKN1A, CDX1, CEBPB, CELF2, CELSR1, CELSR3, CEND1, CERCAM, CES4A, CFAP276, CFAP92, CFAP97D1, CHODL, CHPF, CHRD, CHRDL2, CHRM4, CHRNA4, CHRNB1, CHRND, CILP2, CKB, CLCF1, CLDN4, CLDN6, CLDN7, CLDN9, CLIC3, CLMP, CNTNAP1, COL11A2, COL12A1, COL15A1, COL18A1, COL1A1, COL20A1, COL27A1, COL7A1, COL9A3, COLEC12, COPZ2, CORO2B, CORO6, COX6A2, COX6B2, COX7A1, COXFA4L2, CPNE5, CPNE7, CPXM1, CPZ, CRABP1, CRACR2B, CREB3L1, CREB5, CRH, CRIP1, CRLF1, CTDSP1, CXCL12, CYB561, CYGB, CYP1B1, CYP26A1, CYP26C1, CYP2S1, CYS1, DACT3, DENND3, DES, DGKA, DGKZ, DHH, DLEC1, DLK1, DLL1, DLL4, DLX1, DLX2, DLX3, DLX4, DLX5, DLX6, DMRTA2, DNAJC22, DNASE1L2, DNLZ, DOC2A, DOC2B, DOK7, DPF1, DSCAML1, DTX1, DUSP3, EBF2, EBF3, ECEL1, EDN3, EEF1A2, EEF2, EFCC1, EFNA1, EFNA3, EGR1, EHBP1L1, ELAPOR1, ELOVL3, EMILIN3, EML2, EMX1, EMX2, ENO2, ENTPD2, EPCAM, EPDR1, EPHX3, EPN3, EPOR, EPS8L1, ERFE, ESPN, ESRP2, ETV4, EVX1, F2RL1, FAIM2, FAM107A, FAM120B, FAM131B, FAM131C, FAM133B, FAM174B, FAM20C, FAM229A, FAM47E, FAM47E-STBD1, FAM78A, FBP1, FBXL8, FBXO32, FGF11, FGF18, FGF19, FGF3, FGFR3, FIBCD1, FLI1, FLT3LG, FLT4, FMNL1, FNDC5, FOS, FOSB, FOSL1, FOXA3, FOXC2, FOXD1, FOXD2, FOXD3, FOXE3, FOXF1, FOXF2, FOXH1, FOXJ1, FOXL1, FOXN4, FOXO6, FRAT1, FRAT2, FSCN2, FSTL3, FUT1, FXYD5, FXYD7, FZD5, FZD9, GADD45B, GAL3ST4, GALNT9, GAS6, GATA3, GATA5, GBGT1, GBX2, GCOM1, GDF7, GFER, GFPT2, GFY, GIPR, GJC2, GJD3, GLIPR2, GMPR, GNAS, GNG13, GNG8, GP1BB, GPR132, GPR150, GPR25, GPR62, GPR78, GRAMD2A, GRHL1, GRIN2D, GRIN3B, GSC, GSE1, HAGHL, HAND2, HAP1, HAPLN3, HCN2, HES2, HES4, HES5, HES6, HES7, HEY1, HEYL, HHIPL1, HIC1, HJV, HMX1, HOXA1, HOXA10, HOXA11, HOXA13, HOXA2, HOXA3, HOXA4, HOXA5, HOXA6, HOXA7, HOXA9, HOXB1, HOXB2, HOXB3, HOXB4, HOXB5, HOXB6, HOXB7, HOXD1, HOXD10, HOXD11, HOXD12, HOXD13, HOXD4, HOXD8, HOXD9, HR, HS3ST6, HSD11B2, HSF4, HSPA12B, HTRA1, HTRA3, HTRA4, ICAM1, ICOSLG, IDUA, IFITM1, IFITM10, IGF2, IGFBPL1, IGSF9B, IL11, IL27RA, IL6R, INKA2, INSRR, IRX2, IRX3, IRX4, ISL1, ISL2, ISLR2, ITGA2B, ITGA3, ITGA6, ITGA7, ITGA8, ITGB3, ITPR3, IZUMO1, JAG2, JPH3, JPH4, KAZALD1, KCNAB3, KCNC1, KCNF1, KCNIP2, KCNIP3, KCNJ9, KCNK15, KCNK3, KCNK4, KCNK6, KCNQ2, KCNQ4, KDELR3, KDM5B, KHK, KIAA1755, KIF12, KIF19, KIF26A, KIFC2, KIFC3, KISS1R, KLF2, KLHDC8A, KLHL17, KLHL35, KPTN, KREMEN1, KREMEN2, KRT19, KRT7, KY, LAD1, LAG3, LAMA4, LAMA5, LAMB1, LAMC2, LAMC3, LAYN, LBX1, LBX2, LDLRAD4, LEF1, LFNG, LGI3, LHX3, LHX6, LHX8, LIF, LIMS2, LIN28A, LINGO1, LINGO3, LKAAEAR1, LMNA, LMTK3, LMX1A, LMX1B, LRP8, LRRC10B, LRRC24, LRRC25, LRRC26, LRRC71, LRRC73, LRRFIP1, LRRN4CL, LTBP2, LTBP3, LTBP4, LTBR, LY6G5C, LY6H, LYL1, MAB21L1, MAB21L2, MADCAM1, MAFA, MAFF, MAL, MAMDC2, MAN2A2, MAPK11, MARCHF9, MATN4, MCRIP2, MDGA1, MECOM, MEDAG, MEIS3, MELTF, METRN, METRNL, MGLL, MISP3, MLLT3, MMP15, MMP25, MOGAT3, MROH6, MSC, MSX1, MSX2, MT1A, MT1E, MT1M, MT2A, MT3, MYCL, MYF5, MYF6, MYO1C, MYOD1, MYZAP, NAV2, NCCRP1, NDRG2, NDUFB10, NEURL1, NEUROD2, NFAM1, NFATC1, NFATC2, NFIA, NFIC, NFIX, NGFR, NHERF1, NIBAN3, NID1, NIPAL4, NKAIN4, NKD2, NKX3-2, NMUR1, NOC2L, NODAL, NOL3, NOL4L, NOTUM, NOVA2, NPAS1, NPB, NPDC1, NPR1, NPTXR, NPW, NR4A2, NR4A3, NR5A1, NRARP, NRXN2, NTN3, NTRK1, NTSR1, NXPH4, OLFML2A, OPLAH, OSR1, OSR2, P2RX2, P2RX5, PADI2, PANK4, PAQR4, PARM1, PAX3, PAX6, PAX7, PAX9, PCDH1, PCDH10, PCSK4, PCSK6, PDE1B, PDE2A, PDE4DIP, PDGFA, PDGFB, PDLIM2, PDXK, PDZD7, PEAK3, PFKP, PFN3, PGAM2, PGAP6, PGGHG, PHLDA2, PHLDA3, PHOX2A, PIEZO1, PIF1, PIP5KL1, PITX1, PITX2, PKP1, PKP3, PLAC9, PLAU, PLCH2, PLEC, PLEKHB1, PLEKHG5, PLEKHG6, PLEKHN1, PLLP, PLP2, PLXNC1, PLXND1, PMEPA1, PNMA8B, PNMT, PNPLA5, PODN, PODXL, PODXL2, POLR2F, POU2F2, POU2F3, POU3F2, POU3F3, PPL, PPM1J, PPM1N, PPP1R13B, PPP1R13L, PPP1R14A, PPP1R1B, PPT2, PRCD, PRDM12, PRDM16, PRKCG, PROB1, PRODH, PRR36, PRR5, PRR5-ARHGAP8, PRRT1, PRRT4, PRRX1, PRRX2, PRTN3, PTGDS, PTGS1, PTH1R, PTH2, PTPRN, PVALB, PYM1, RAB11FIP4, RAB37, RABL6, RALGDS, RAMP1, RAMP2, RAP1GAP, RASD1, RASGRP2, RASIP1, RASL10A, RASL12, RASSF1, RBM24, RBPJL, RCN1, RCSD1, REEP6, RGMA, RGS10, RGS3, RGS9, RHBDL1, RHBDL3, RHOD, RHPN1, RIPK3, RIPOR1, RNF208, RNF225, RNF39, ROBO3, RPS6KL1, RRAD, RTKN, RTN4RL1, RTN4RL2, RUNX2, RUNX3, SACK1F, SACK1G, SALL1, SAMD10, SAMD11, SARM1, SATB2, SAXO5, SCGB3A1, SCN1B, SCNN1A, SCRT2, SCUBE1, SECTM1, SEPTIN3, SEPTIN4, SEPTIN5, SEPTIN9, SERINC2, SEZ6, SFRP1, SFRP2, SFRP4, SFRP5, SH2B2, SH2D3C, SH3PXD2A, SHANK2, SHC2, SHE, SHISA4, SHROOM1, SIAH3, SIM2, SIX1, SIX2, SIX3, SKOR1, SLC12A8, SLC13A3, SLC15A3, SLC16A11, SLC16A8, SLC17A7, SLC22A23, SLC22A31, SLC25A10, SLC30A2, SLC37A2, SLC40A1, SLC51A, SLC67A1, SLC6A7, SLC7A10, SLC7A4, SLC8A2, SLC9A3, SLIT1, SMTNL2, SNAI1, SNAI3, SNAPC2, SNED1, SNTB1, SORBS3, SOWAHA, SOX10, SOX18, SOX2, SOX8, SPAG6, SPEG, SPNS2, SPOCK2, SSTR4, ST6GALNAC2, STAC2, STBD1, STC2, STXBP1, STXBP2, SUSD3, SYNC, SYNGR2, SYNGR3, SYNJ2, SYT15, SYT7, TACC1, TAF8, TAGLN2, TAMALIN, TAPBP, TBX1, TBX15, TBX18, TBX2, TBX21, TBX4, TCAP, TCEA3, TCF15, TCP11, TENT5B, TESC, TFAP2A, TGFB1I1, TGFBR3L, THBD, TIGD3, TINAGL1, TJP3, TLCD2, TLCD3B, TLE2, TLX2, TM7SF2, TMC4, TMC8, TMEM102, TMEM130, TMEM145, TMEM151A, TMEM151B, TMEM179, TMEM190, TMEM200B, TMEM221, TMEM235, TMEM278, TMEM52, TMEM54, TMEM59L, TMIE, TNFAIP2, TNFRSF12A, TNFRSF13C, TNFRSF18, TNFRSF1B, TNFRSF25, TNFRSF8, TOR4A, TP73, TRADD, TRANK1, TRIB3, TRIM47, TRIM7, TRIM71, TRNP1, TSC22D3, TSPAN4, TSPAN9, TSPEAR, TSSK3, TTBK1, TTC34, TTYH1, TUBA4A, TUBB6, TWIST1, TWIST2, UAP1L1, UNC5B, UNC93B1, UNCX, UPB1, UPK3A, USP2, UTF1, VAMP5, VAX2, VENTX, VGF, VSTM2L, VWA1, WDR97, WNK2, WNK4, WNT11, WNT3, WNT4, WNT5B, WNT7B, WNT9A, WNT9B, WWC1, XKR7, YBX2, YIF1A, ZAP70, ZBTB42, ZDHHC22, ZFPM1, ZFR, ZFYVE28, ZIC1, ZIC2, ZIC4, ZIC5, ZNF296, ZNF497, ZNF574
Column: 41467_2023_44506_MOESM7_ESM.xlsx-Bivalent_Promoters_2018-ENSG00000003137; 41467_2023_44506_MOESM8_ESM.xlsx-Bivalent_Promoters_2018-ENSG00000003137
Caption: Superenhancers based on H**3**  Supplemental Table 3

Paper: PMC10762089 (part 1 of 2)
